Paper: PMC12286854
Source: Rummagene, which extracts columns of genes from supplementary tables. Genes are given as human symbols even where the study used another organism, and not in the table's order.

Column: 41586_2025_9012_MOESM1_ESM.pdf-2-CXCR6
Genes (12): CCL5, CD55, HMGB2, IRF8, KLF2, LTB, LY6S, MKI67, PRF1, TNFSF10, TOP2A, XCL1
